Paper: PMC12808404
Gene lists read by software from the paper's tables and supplementary files (Rummagene). Names were converted to human gene symbols, whatever the organism studied; row order is not kept.

Column: fimmu-16-1639005.nxml-Table_2-Node_name
Genes (59): HIF1A, KDM6B, TYROBP, STK11, HSPG2, STAT3, IRF4, KLF4, SOCS3, IL1R1, JUN, FGR, IL10RA, TRADD, PRRT2, IRF3, TLR2, AKT3, STAT6, TLR8, CLEC7A, FYN, PPARG, MAPK8, SOCS1, WAS, IL4R, LYN, STAT1, TRAF3, MAVS, NR3C2, TLR3, TLR7, SYK, TRAF2, WASF1, AKT1, TICAM1, HCK, CSF2RA, MTOR, FCAR, TNFRSF1A, IFNGR1, CREB1, TLR9, VAV1, CHUK, MYD88, IRF7, CLEC10A, CLEC4E, ITGB1, CARD9, TRAF6, TLR4, CDC42, IRAK4
